Paper: PMC8369939
Source: Rummagene, which extracts columns of genes from supplementary tables. Genes are given as human symbols even where the study used another organism, and not in the table's order.

Column: HEP4-5-1385-s001.docx-1-Gene_Symbol
Caption: (Addgene no. 42230; http://www.addgene.org/42230/).( 10 ) The sgRNA sequences are shown in Supporting Table **S1**  Supplementary Material  Click here for additional data file
Genes (17): CDX2, GAPDH, SOX2, ALDOB, NANOG, HNF4A, CD81, NR1I2, ABCG2, SERPINA1, ABCB11, ALB, SCARB1, TTR, CYP2B6, AFP, SI
